Gene lists read by software from the paper's tables and supplementary files (Rummagene). Names were converted to human gene symbols, whatever the organism studied; row order is not kept.

Genes (48): LHFPL6, NPTX1, OPRM1, SRRM4, SLC30A3, OSR1, SYNPO2L, SSX2B, CCN5, MS4A2, SLITRK2, GLRA3, ALPK2, ADRB3, SIM1, TIAM2, CD40LG, SYT2, PCSK1N, FLT1, FAM78B, SEPTIN4, FAM163A, BEGAIN, TLR2, DUX4, GABRE, PRRG3, WNT7A, CDH6, NMNAT2, GRIA4, CHRDL1, PDE3A, APOA2, GREB1, KCNQ2, MAS1, FAM180B, SEMA6D, FAM47C, ELFN1, CYLC2, KCNK10, TAC4, PLA2G7, CDK15, PPP2R2C
Column: 41598_2021_85848_MOESM1_ESM.docx-0-Ensembl_gene_id; 41598_2021_85848_MOESM1_ESM.docx-0-Gene_name
Caption: outliers, in a total of 428 samples out of 484 were remaining (Supplementary Fig. **S1**)  Supplementary Information

Paper: PMC7990942
